Gene lists read by software from the paper's tables and supplementary files (Rummagene). Names were converted to human gene symbols, whatever the organism studied; row order is not kept.

Genes (897): A2M, AADAC, AASDHPPT, ABCB6, ABCC2, ABHD4, ABLIM1, ACACA, ACADS, ACADVL, ACAT2, ACSL6, ACSM2B, ACSM3, ACSS2, ACTL6A, ACTR6, ACTRT3, ADGRE3, ADORA1, AFF3, AFMID, AGFG2, AGPAT4, AGR2, AGTR1, AGXT, AIFM2, AIP, AJUBA, AK7, AKR1B10, AKR1C1, AKR1C2, AKR1C3, ALAD, ALDH4A1, ALDOB, ALDOC, ALKBH7, ALPK3, AMN1, AMPD2, ANG, ANGPTL8, ANKEF1, ANKRD1, ANKRD31, ANKZF1, ANO1, ANXA1, ANXA3, ANXA6, AOAH, APBA1, APBB1, APLF, APOH, AQP11, AREG, ARHGAP22, ARHGEF38, ARMCX5, ARSK, ASCL3, ASGR1, ASIC1, ASPHD2, ATF3, ATF5, ATG2B, ATP2B2, ATRN, B3GNT2, B3GNT7, B4GALNT4, BACE1, BACH2, BAGE, BAMBI, BAZ1A, BAZ2A, BCAT2, BCL11A, BCL6, BCS1L, BEX1, BHLHE41, BLM, BLVRA, BMP2, BMP6, BPIFC, BRCA2, BSND, BTD, BTG4, C11orf65, C12orf57, C16orf46, C1R, C1S, C1orf105, C1orf115, C1orf141, C1orf210, C2, C20orf96, C21orf58, C4BPB, C6orf58, C7, CA13, CA3, CA5A, CA5B, CAAP1, CAB39L, CADM1, CALCA, CALCOCO1, CALML6, CAPN12, CAPS2, CARHSP1, CASP8AP2, CBFB, CCDC152, CCDC18, CCDC27, CCDC34, CCDC89, CCL17, CCNE2, CCNO, CD38, CD68, CD80, CD9, CDAN1, CDC14A, CDC42EP4, CDC45, CDH9, CDHR5, CEACAM1, CEACAM5, CENPE, CENPF, CENPK, CENPU, CEP120, CERS1, CFAP100, CFAP206, CFAP263, CFB, CFH, CFHR1, CFHR2, CFI, CGN, CHAD, CHAF1A, CHCT1, CHEK1, CHML, CHN1, CHN2, CIB3, CKMT1A, CLC, CLCN6, CLDN2, CLK3, CLN8, CLSPN, CNN1, CNTRL, COL10A1, COL27A1, COL9A2, COX20, COXFA4L3, CPB2, CPN2, CPNE9, CPO, CREB3L3, CREB5, CRTC3, CRYL1, CSF1, CSRP1, CT45A1, CTNND2, CTSB, CTSE, CTSS, CTSV, CXCL12, CXorf65, CYB5R2, CYP1A1, CYP2S1, CYP3A4, CYP3A7, CYP4F12, CYP4F3, CYTH4, DCLRE1C, DCST1, DDX3Y, DEFB108B, DEFB112, DEFB127, DENND6B, DHRS11, DKK1, DLG2, DNAAF4, DNAAF6, DNASE1, DPF3, DPYD, DSCAML1, DTL, DUSP1, DUSP29, DYRK3, E2F7, EBLN2, EBNA1BP2, ECHDC3, EEF2KMT, EFCAB12, EFCAB6, EFHC2, EFNA1, EFNA3, EGR2, ELOVL4, ELSPBP1, EMP3, ENC1, ENKD1, EOGT, EPPIN-WFDC6, EPPK1, EPS8L2, ERICH2, ESRRG, ETNK2, EVX1, EXD1, EXO1, EYA2, F11, F13B, F2RL2, F5, FAM114A1, FAM20C, FAM86B1, FAN1, FANCD2, FASN, FBLN7, FBXO44, FBXO48, FBXO6, FCGRT, FCRL1, FETUB, FGF19, FGF6, FGFR3, FGL1, FHIP1A, FHIT, FHL3, FHOD1, FIZ1, FLAD1, FLVCR1, FMO1, FMO5, FNDC4, FNDC7, FOSL1, FOXA3, FOXO4, FOXR1, FRMD3, FRYL, G6PC1, GAL3ST1, GALK1, GALM, GALNT2, GALNT6, GALR1, GALT, GAR1, GARIN5A, GATA4, GATM, GBP1, GC, GCGR, GCKR, GCNT2, GHSR, GINS1, GINS4, GJA1, GJB1, GLRB, GLRX2, GLT8D2, GLYATL1, GMNC, GNAI2, GNAZ, GNE, GNG7, GOLGA8S, GPATCH4, GPC6, GPR156, GPR157, GPR183, GPR3, GRAMD2B, GRAMD4, GRID2, GRIK2, GSDMB, GSN, GSTO2, GTF2A1, GTF3C6, GUCA1C, GUCD1, H2AC14, H2BC14, H2BC26, H3C1, H4C3, H4C8, HABP2, HACL2, HAO2, HAT1, HCN1, HDAC11, HDAC9, HDDC2, HDX, HELLS, HEY1, HEY2, HLA-E, HMGCR, HNF1B, HNRNPH3, HNRNPM, HOXB9, HP, HPN, HRH4, HS3ST3B1, HSD17B14, HSD17B2, HSD17B7, HSD3B1, HSPA1A, HTRA1, ID3, IDUA, IER3, IER5L, IFIT1, IFIT2, IFT38, IFT46, IGSF9B, IL18, IL1R1, IL1RN, IL20RB, IL22RA1, IL23R, IMMP1L, INAVA, INCENP, ING1, INSIG2, INSR, INTS6L, IRAK2, ITGA2, ITIH3, ITIH4, JAKMIP1, JPT1, KANK4, KAT8, KATNBL1, KCNJ6, KCNK2, KCNK9, KCTD21, KCTD7, KDM2B, KICS2, KIF20A, KIF9, KITLG, KLB, KLF8, KLHL25, KLRC2, KLRC3, KPNA7, KRT15, KRT18, KRTAP13-2, KRTAP19-6, KRTAP9-9, LALBA, LAMC3, LAMP3, LCP1, LDLR, LETM2, LHPP, LIG3, LIPA, LIPC, LIPK, LLGL2, LPO, LRP4, LRRC23, LRRC3, LRRC49, LRRC4B, LRRC9, LRRIQ1, LSAMP, LSM11, LSS, LTB4R, LTBP3, LYPD1, LYSMD1, MAB21L4, MAF, MAGEB18, MAGEE1, MANEAL, MANSC4, MAOA, MAP3K3, MAST1, MBD3L4, MERTK, METTL1, MFGE8, MGAM, MGAM2, MGAT4C, MID2, MIOS, MISP, MIX23, MLKL, MMP16, MOK, MRGPRD, MRPL13, MRPL35, MRPL54, MS4A12, MSANTD3, MST1, MTA1, MTMR10, MTMR4, MTMR7, MTSS2, MVD, MYCBP, MYL6B, MYO18A, MYORG, MYPOP, NAGK, NAGS, NANOS3, NAP1L3, NCAPG, NCBP1, NCF2, NDOR1, NDRG1, NECAB2, NFE2L3, NGEF, NIBAN1, NIFK, NIPA2, NIPAL1, NIPAL2, NIPAL3, NLRP13, NME5, NOL9, NOP53, NOP56, NOP58, NOX1, NPVF, NQO1, NR1I3, NRCAM, NRP2, NUDT7, NUDT8, NUP62CL, NWD2, ODC1, OFD1, OGFR, OLFM2, OLFM3, ONECUT1, OOSP2, OR10J1, OR10K1, OR10S1, OR11A1, OR13C2, OR13C4, OR14C36, OR1E1, OR2L13, OR2L2, OR52B4, OR56B1, OR5M10, OR7D2, OR9A2, OXR1, PACRG, PACRGL, PAG1, PAK1IP1, PANK1, PANK4, PAQR5, PASD1, PCSK9, PCYT2, PDCD10, PDE6H, PEX6, PGM1, PGPEP1, PHKA2, PHLDA1, PI3, PIK3CD, PIK3R2, PIK3R6, PIM2, PINX1, PKIA, PKLR, PLA2G12B, PLAC8, PLAC8L1, PLAU, PLCL1, PLCXD1, PLEKHA2, PLEKHG6, PLEKHS1, PLG, PLGLB1, PLGLB2, PLLP, PLPP3, PLSCR5, PMM1, PNMA3, PNPLA3, POLD3, POLE2, POLE4, POLR1G, POLR3C, POLR3G, PON1, POR, POSTN, PPARA, PPCDC, PPIL1, PPP2R2B, PRAMEF9, PRAP1, PRCD, PRDM10, PRDM16, PRG4, PRKAB2, PRKN, PRMT7, PROM1, PROZ, PRR33, PRR5-ARHGAP8, PRTFDC1, PRXL2A, PSMC3IP, PSMG1, PSRC1, PTPN22, PTPN5, PYCR3, PYROXD1, PZP, QSOX2, R3HCC1, RAB11FIP4, RAB41, RABL3, RAD51C, RAP1GAP, RAP2A, RARRES1, RASD1, RBM12B, RBM14, RCAN1, RCOR2, RELN, RFPL4A, RFPL4AL1, RFTN2, RGMA, RGS4, RILPL1, RIMKLB, RINL, RIPK3, RMI2, RNASE2, RNASEH1, RND1, RNF150, RNF207, RORA, RPA3, RPH3A, RPS6KL1, RRP15, RTN4IP1, RTN4RL2, RUVBL1, RXRA, RXYLT1, S100A11, S100A14, S1PR1, SALL1, SAMD12, SARDH, SAT2, SCAMP5, SCGN, SDCBP2, SEC16B, SEMA4A, SEMA4G, SENP8, SERPINA11, SERPINA4, SERPINA5, SERPINC1, SERPIND1, SERPINF2, SERPING1, SETD9, SFPQ, SFTPC, SFXN3, SH3BGR, SH3GL1, SHFL, SHLD2, SIK2, SIPA1L2, SIRT2, SIX3, SIX5, SIX6, SLC10A3, SLC15A5, SLC16A12, SLC16A6, SLC17A2, SLC18A1, SLC19A3, SLC22A25, SLC22A3, SLC24A1, SLC25A1, SLC25A33, SLC25A37, SLC25A42, SLC26A3, SLC26A6, SLC29A4, SLC2A14, SLC2A3, SLC2A4, SLC38A3, SLC38A4, SLC39A7, SLC39A8, SLC43A2, SLC46A2, SLC47A1, SLC47A2, SLC48A1, SLC49A4, SLC4A9, SLC52A2, SLC7A10, SLC7A5, SLC9A7, SLCO1B3, SLITRK4, SMIM18, SMLR1, SMOC1, SMOX, SMPD3, SMPDL3B, SNAPC1, SORCS1, SPARCL1, SPATA31A5, SPIC, SPIDR, SPMAP2L, SPO11, SPRR3, SPRY2, SPX, SSPN, ST3GAL1, ST3GAL3, ST6GALNAC6, ST8SIA4, STAP2, STEAP4, STOM, STX10, STX19, SUCNR1, SULT1C4, SYN2, SYNE1, SYT7, TADA2A, TAF15, TAF9B, TAMM41, TAPT1, TAS2R19, TAT, TATDN3, TBC1D17, TBC1D2, TBC1D8, TCF7L1, TCTN2, TENT5C, TES, TESK2, TET1, TEX14, TFPI2, TGFB2, TGFBR3, THEM4, TIPE1, TIPIN, TJP3, TLCD1, TM2D3, TM4SF20, TM4SF4, TMC7, TMCC3, TMEM101, TMEM128, TMEM14B, TMEM164, TMEM17, TMEM176B, TMEM191B, TMEM200B, TMEM225B, TMEM35A, TMEM38A, TMEM86B, TMEM92, TMIGD1, TMPRSS9, TMT1A, TNFRSF9, TNFSF10, TNFSF15, TNRC18, TOE1, TOLLIP, TOM1, TOP3B, TPMT, TRA2A, TRAF3IP2, TRAF7, TRAIP, TREH, TRIM21, TRIM29, TRIM31, TRIM55, TRIM73, TSHZ2, TSLIG1, TSN, TSPAN1, TSPAN7, TSPAN9, TTC38, TTLL3, TTR, TUBA8, UACA, UBASH3B, UBE2D4, UBE2L6, UBTF, UCHL5, UGCG, UGT2A3, UGT2B4, UNC5B, UPK1B, UPK3A, UPP1, USP31, VANGL2, VNN2, VWCE, WDHD1, WDR35, WDR53, WDR73, WDTC1, WFDC6, WNT3A, WRNIP1, ZC2HC1A, ZCCHC14, ZCCHC18, ZDHHC23, ZEB2, ZFAT, ZFYVE26, ZGRF1, ZMYM3, ZNF114, ZNF232, ZNF25, ZNF486, ZNF502, ZNF532, ZNF610, ZNF738, ZPLD1
Column: mmc1.xlsx-Sheet1-Table_S1_Differentially_expressed_genes_in_HCV-infected_Huh-7_5_cells_treated_with_or_without_Bosutinib_log₂FC_0_5_p_0_05

Paper: PMC12860343
